Gene lists read by software from the paper's tables and supplementary files (Rummagene). Names were converted to human gene symbols, whatever the organism studied; row order is not kept.

Genes (1299): BAX, TRAF3, POU2F3, ZNF681, IFNA17, WNT7B, ZNF688, ZNF250, ZNF705A, JAK3, DNAJC3, MTOR, ZNF91, OAS2, MMP3, ZNF14, FOS, ZNF77, TGFB2, ZNF714, TPSB2, CHMP4B, ZNF337, CCNE2, ZNF718, ADAR, EGR3, CSF3, TSC2, ZNF41, CALR, ZNF141, DDX3X, CD209, COL4A1, ZNF33B, ZNF350, CREB1, RIGI, ZNF454, HEY2, ITGB3, ATP6V1G1, POU2F1, PPP2R2C, ZNF468, TLR3, ZNF160, APC, ZNF182, PARD6A, LAMC2, PPP2R5B, RPL4, HLA-DRB5, PPIA, ZNF667, STAT5B, ZNF484, SAMHD1, ZNF418, CIRSR, C7, ELL3, MFNG, AKT2, PPP2R5A, SRC, AGTR1, CPSF6, IFNA13, STAT2, TNFSF14, ZNF302, RPL23A, RPLP1, ATP6V1G2, BICD1, CALML3, ZNF229, RPL41, WNT8A, CLDN4, PSMC2, ZNF814, APOBEC3A, SOS2, SNW1, TAB2, ZNF846, ELK1, ZNF205, ZFP92, CLDN25, ZNF181, PRKACA, STAT6, MX2, ZNF175, CFP, ZNF485, HLA-DOB, ZNF727, RB1, ZNF888, CCNB2, MAGI1, RPL36AL, IFNAR2, TMPRSS4, ZNF728, PSEN1, TICAM1, ZNF705D, ZNF562, CDK6, ITGA2, IFNA1, ATP6V1B2, RPL30, MAML2, RPL6, NXT1, EGF, BID, PSMD7, ZNF90, PAK6, EIF2AK4, MAPK9, FZD9, MAPK14, IFNA4, ZNF28, ZNF786, CLDN15, FCGR2A, ZNF382, FCER2, FADD, THBS1, SERINC3, NXT2, MLLT1, CLDN1, ITGA6, ZNF283, RAC1, PSMC1, ATM, ZNF674, DDB2, ZNF527, TBPL2, EGFR, ZNF558, RPL21, ZNF155, LYN, ZNF331, ZNF23, ZNF616, COL4A3, COL4A5, PIK3CB, CCNA2, DDB1, VPS4B, LAMB4, RPL18, RPL15, SLC25A6, C1R, RELB, CSNK1A1, ZNF749, ATF6B, RPS10-NUDT3, IFNA6, GNG4, ACTG1, ZNF257, LAMA4, PPP2R5D, THBS2, CXCL10, ZNF556, SUPT5H, RPS28, ZNF443, PRSS1, SRSF3, OCLN, F13A1, MAP1S, ZFP14, ZNF552, PPP2R2D, CLDN2, CFB, ZNF624, ZNF823, HLA-E, ZFP37, RPS8, ZNF585A, ZNF74, PPP2CA, WNT16, ZNF135, ZNF225, ZNF426, MASP1, AP1G1, SOCS3, VIM, RPS15, DLG3, JUN, RIPK1, ZNF649, ZNF679, CLDN7, ZNF398, CLDN20, IFIT1, ZNF764, ZNF680, ZNF713, ZNF567, ZNF783, APOBEC3G, JAK1, PPP2R3A, POU2F2, ZNF738, BST2, MAPK3, IRAK4, ZNF100, ZFP82, IL2, CCL2, ZNF564, ZNF66, PPP2R1B, PSMD3, LLGL2, CFLAR, ZNF233, IKBKG, NFKBIA, CCNT1, SRSF8, HES7, CLDN24, NR1H3, ZNF420, ZNF841, RPS3, CCNA1, DLG1, RPS27, VEGFA, WNT11, CPSF4, IFNG, RAC2, ZNF284, FAS, ZNF584, PCNA, PSMD12, PYCARD, OAS1, ZNF430, HLA-F, ZNF528, WNT7A, ZNF461, ZNF875, ZNF224, RPS26, ZNF563, ATP6V0A2, MSN, ZNF595, CHEK1, CCL5, ZNF561, PLCG1, TLR9, ITGB8, WNT2B, COL6A2, APOBEC3C, ZNF573, RPS9, CHMP6, FOXO1, NOTCH3, NFKB1, TSG101, USP7, E2F1, CLDN23, NOTCH4, PTK2B, SOS1, CD58, KAT2B, ZNF716, PXN, ZNF606, ZNF300, TNF, ZNF37A, HLA-DOA, PTK2, CARD9, FZD6, CALML6, BRAF, ZNF490, STAT4, ZNF816, GNB4, BCAP31, ZNF433, RPL34, MBL2, TNN, ZNF486, GNAI1, PPP2CB, ZNF436, APOBEC3A_B, HLA-DMA, COL6A6, ZNF808, SMAD4, CYCS, ZNF320, ZFP28, TMPRSS2, NFATC3, HES2, PPP2R2A, ATP6V0A1, TNFRSF14, ZNF746, PARD6G, ZNF492, ZNF610, ZNF19, ZNF354C, FZD4, GNAI2, PSMD11, ATP6V1G3, CTNNB1, ZNF383, FN1, MMP1, ZNF510, LAMA3, COL9A2, ITGB6, ZNF878, WNT8B, ZNF140, GNG7, ZNF93, ZNF180, ZNF582, NCOR2, SYK, CXCL8, ZNF550, RPS25, PRKCA, ZNF12, MAP1B, RPL17, ZNF519, HCFC1, ZNF43, RAB11B, CLDN19, ZNF184, ALYREF, ZNF615, ZNF600, CPSF4L, VWF, WEE1, ZNF613, AXIN2, ZNF777, IL6, CFL2, PILRB, HSPA6, YWHAZ, TAP2, GNG13, PPP2R5C, ZNF829, C3, HLA-DRB3, YWHAQ, IFIT1B, CXCR4, ZNF735, CGAS, ZNF557, ATP6V1C2, ZIK1, HES3, ENTPD1, RPL36, RFNG, CLDN8, HSPA8, C5, TICAM2, PRKACG, CDK2, CUL4A, DCAF1, ZNF665, TP73, SPP1, SLAMF1, C4B, SRSF9, C6, SAP30, BICD2, ZNF273, ZNF721, MAPK11, BTRC, IRF1, PPP3CB, PABPN1, PPP3CA, ZNF26, HLA-DRB1, ATP6V0B, ZNF212, RPL35, EIF2AK3, SELP, ZNF114, RPL23, RPS4Y2, RAC3, FCGR2B, TCIRG1, XPO1, COL9A1, CCNB3, MAPK12, ZNF555, CSNK2A3, TNFSF10, ZNF354B, SEM1, TGFBR2, CREB3, RPL3, HNRNPUL1, ENTPD8, RPS24, ZNF566, TAPBP, GNG8, IRF9, NFKBIB, FZD8, FASLG, PIK3CD, WNT2, SLC25A31, HLA-DMB, FURIN, CPSF7, HLA-DRB4, B2M, CLDN34, OASL, CRKL, CSNK2A2, IL6ST, BCL2L1, PSIP1, ACE, GNG10, RPL37A, AP1M1, NXF3, ZFP30, CLDN3, RBAK, ZNF708, RPS13, TCF7L1, SCRIB, CRK, TAB1, TP53, EIF2B5, ZNF136, PPP3R1, GNAS, IFNB1, PAK3, ZFP57, WNT3A, ATP6V0E2, TNR, NFATC1, MAP2K4, TRADD, C1QC, CDC25C, RPL3L, TNFRSF10B, RPL36A, GNGT1, THBS4, SERINC5, CREB5, MAP3K7, ZNF585B, ITGB7, ZNF793, CASP10, CLDN17, CDKN1B, IFNA7, CD40, HES5, ITGB5, IFNA21, LAMB3, ZNF700, RPS16, LAMA1, MAS1, CHUK, LFNG, ZNF670, CLDN16, PPP2R5E, RAN, PSMD6, PSMC3, PARD6B, PSMD4, LDLR, RPL9, ZNF84, ZNF480, PSMC6, ZNF222, ZNF317, ITGB4, ZNF671, TBPL1, NXF2B, HSPG2, RHEB, GNAI3, ZNF560, ZNF684, CREB3L1, NUP153, IL2RB, PRKCB, MAP1A, LOC102723407, C5AR1, GNG12, CLDN6, BTK, HES4, RPL26, SKP1, RPS6KB1, WNT1, ZNF282, ZNF620, RPS19, ZNF586, C8A, ZNF544, CUL1, ZNF286A, ZNF251, HLA-G, ZNF211, ZNF578, EIF2B4, ZFP90, EGR2, IFNA14, SRSF4, ZNF599, TRIM5, FZD5, HES1, RPS2, TLR2, ZNF799, ZNF597, EIF2B1, ZNF253, WNT10A, RPL26L1, BLNK, ZNF623, ZNF641, IRAK1, CLDN14, ZFP1, CASP12, CCND3, SRSF1, CDC42, ZNF611, HSPA1B, KPNA6, CLDN5, PABPN1L, BUB1B-PAK6, NRP1, CLEC4M, EP300, RPS6, TRIM25, MYC, ZNF614, RBL1, CD81, RPL39, CCNE1, BIRC3, ZNF85, F13B, OAS3, ATP6V0D1, RANBP2, ZNF83, RPL7, RPS7, ZNF2, ZNF677, ZNF701, ZNF470, PSMD2, PALS1, GNG2, RPL18A, AP1S3, COL4A4, TNXB, GADD45B, NLRX1, FGG, NFX1, ZNF730, IRF3, UBR4, ZNF30, ZNF583, ATF4, PPP2R2B, TIRAP, RSL24D1, C4A, ZNF124, RPL31, VTN, AFF4, CD3G, COL1A2, FAU, RPS27L, CD3D, IFNA16, PPP1CA, GNB5, IFNA10, CHAD, MX1, PIK3CA, ZNF707, CDK4, CD3E, CALML5, ZNF548, RPS27A, ATP6V0D2, PRKCZ, ZNF596, ITGB1, APAF1, RPL38, ELL2, ZNF324, ZNF547, ZNF275, TPSAB1, PDGFRB, ZNF514, AP1M2, YWHAG, SAP30L, ZNF132, ZNF791, ZNF214, HLA-A, ZNF256, SUPT4H1, ZNF432, KPNA5, ATP6V1A, ZNF568, PTGS2, ZNF226, ZNF551, ZNF782, CASP3, DVL3, CREB3L3, ZNF778, NECTIN2, IFNGR2, LOC122539214, RPL10A, ZNF34, CALCOCO2, WNT10B, PAK1, CRB3, TNFRSF1A, ZNF417, RPL24, ZNF860, ZNF92, PILRA, PIK3R1, ZNF416, RPL8, ZNF549, SRSF5, ZNF347, THBS3, NXF2, ZNF267, ZNF726, DLG2, CFD, TMPRSS11D, LAMB2, RPL14, ZNF157, APOBEC3H, HLA-DPB1, CALM2, COMP, ARAF, ZNF805, RPL7A, ZNF662, ITGA9, SLC10A1, RPS15A, ZNF517, ZNF439, PTGER4, IFNGR1, ZNF766, RAF1, FZD1, TUBG2, MAML1, ZNF304, GNG11, FDPS, ZNF33A, TLR8, ZNF440, RSAD2, RAB9B, VPS4A, PAK5, TGFBR1, COL2A1, CHMP4A, YWHAH, RPS10, ZNF254, JAG1, ZFP69B, KPNA7, RPL22, RPS18, ZNF530, CD44, ZNF780A, MAP2K6, ZNF248, CUL4B, ZNF354A, TNFRSF10A, AP1B1, IL12A, PSMD1, ZNF227, CASP9, HCFC2, IL6R, ZNF737, RXRA, ZNF268, CSNK2B, NOTCH1, ZNF107, C8B, RPL19, RPS14, EIF3H, FEZ1, ATP6V0A4, PSMD8, ZNF343, BCL2L11, ZNF559, ZNF404, EIF2S1, ZNF324B, MAML3, CDK9, ZNF571, CLDN9, ZNF836, CFL1, ZNF235, ZNF133, PSMD13, ZNF441, BCL2, HSPA1A, PAK2, ITGA2B, GNG5, C3AR1, PSMC4, VDAC1, TBK1, RPL36A-HNRNPH2, ITPR1, ATP6V0E1, PATJ, CALM3, KPNA2, RPS23, BAD, ZNF763, PIK3R3, GNB3, BIRC5, ZNF419, SLC25A4, RAE1, TNFRSF1B, CLDN18, CD46, MAP3K1, HLA-DPA1, FBXW11, ATP6V1C1, ZNF546, GNB2, RCHY1, ITGAL, ZNF773, MYD88, MAVS, HSPA1L, ZNF506, ZNF189, LAMB1, TPSD1, GNA11, CD4, ZNF285, SMAD3, GADD45A, PPP2R3C, FZD7, IL12B, KRAS, ZNF765-ZNF761, AP1S2, WNT5B, LIMK1, FZD3, VDAC3, EIF2AK1, EIF2B2, ADRM1, ZNF79, TADA3, PRSS3, ACTB, RPS5, TSC1, HLA-DRA, LTA, SRSF7, PPP2R3B, ZNF333, MMP9, ZNF200, ITGA10, COL6A5, CSNK1A1L, EIF4EBP1, RPS21, PPP3CC, ZNF790, ELOC, ZNF230, ELL, MAPK1, GSK3B, ZNF415, SKP2, TCF7, F2, IFNAR1, ZNF682, C1QB, DVL2, RPSA, DVL1, ITGA4, PAK4, ZNF717, MAPK8, RPS4Y1, PIK3R2, CDKN1A, HDAC1, IL2RG, ITGA11, ZNF768, RPL22L1, ZNF776, FZD2, ZNF45, IKBKE, RBX1, TNFAIP3, EIF2AK2, ZNF627, NFATC2, AXIN1, CIITA, UBA52, RPS11, PIAS1, IFNA2, ZNF101, NECTIN1, ZNF589, LAMC3, JAK2, RPL13A, TRAF2, ITGA3, C9, APOBEC3B, MAP2K1, BBC3, CCND2, STAT1, LAMC1, RPS12, ZNF534, RAB11A, ZNF675, ZNF431, SRSF6, FGA, KAT2A, HBEGF, ATF2, CCNT2, HGS, GNAQ, ZNF154, TGFB3, CLDN22, CSF2, HLA-C, ZNF20, ZNF845, IL2RA, ZNF709, RPL27A, ZNF621, IKBKB, E2F2, ATP6V1F, ZNF442, TBP, ZNF780B, RBPJL, PIN1, STAT3, GNG3, COL6A3, ATR, HEY1, SMARCB1, CD28, TRAF6, ZNF529, ZNF7, ZNF8, EIF3E, PRKACB, SIN3A, COL1A1, RACK1, PARD3, BCL2L2-PABPN1, C1QA, IL18, PPARA, ZNF316, APOBEC3F, KPNA1, HEYL, RPL37, HLA-DQA1, CYBB, PRSS2, E2F3, PPP1CC, CALML4, ZNF112, ZNF729, ZNF98, DNAJB1, ITGA7, PML, GNB1, IFIH1, CBLB, PPP2R1A, IL1B, TGFB1, ITPR2, ZNF429, ZNF223, IRF7, ZNF772, CHD4, GNAO1, CLDN10, ZNF880, CUL5, ZNF676, ZNF813, ZNF221, ZNF658, HLA-DQB1, WNT6, COL6A1, RNF7, ZNF169, ZNF425, MAPK13, ELOB, ZFP69, ZNF195, UBE3A, TUBG1, ZNF587, RPS3A, ITGA1, FZD10, ACE2, MAP3K14, RBPJ, ZNF732, PRKCI, HLA-B, CD74, NXF1, MAP2K3, WNT9A, ZNF699, CREB3L2, RPL11, AP1G2, CDK1, RNASEL, HSPA2, TAP1, SP100, RPL32, LAMA5, C8G, YWHAB, NELFE, CLDN11, WNT4, TNPO3, RPL27, NEDD4, SRSF2, ZNF569, ZNF792, PTEN, LLGL1, IFNA5, DAXX, HLA-DQA2, WNT3, SLC25A5, IL33, BIRC2, PPP3R2, ZNF17, IL1A, SCARB1, ITGA5, ADAM17, ENTPD3, ZNF208, ZNF25, RPL29, NFATC4, NHERF1, RPL10, NELFA, NELFB, MASP2, RAB9A, ZNF3, SRPK1, ZNF724, ZNF879, CCR5, ZSCAN32, CASP8, MAP2K2, RPL28, ATP6V1E1, ZNF234, TLR7, WNT9B, CREB3L4, ZNF605, RELN, ZNF81, MLLT3, CASP1, GRB2, TCF7L2, TERT, LAMA2, HRAS, C1S, BAK1, AKT1, ZNF334, ZNF543, RPL12, RPL13, ZNF473, STAT5A, ZNF619, ZNF853, COL4A2, ZNF264, NFKBIE, ZNF471, IFNA8, RUNX3, NOTCH2, RPL17-C18orf32, ZNF460, HES6, STING1, PPP1CB, NLRP3, FGB, COL4A6, PSMD14, ZNF554, ZNF630, AP1S1, TRAF5, ZNF57, GNGT2, POLK, ITGAV, ZNF689, ATP6V1H, ZNF850, PRKCG, MDM2, CCND1, HDAC2, ATP6V0C, ZNF479, PTPN11, TLR4, ISG15, ZNF607, GADD45G, ZNF99, ZNF891, ZNF570, YWHAE, NELFCD, PSME3, CREBBP, COL9A3, ZNF525, RBL2, RPS6KB2, ZNF785, ZNF626, ZNF10, RPL10L, PLG, RPL35A, CR2, ZNF540, RPS29, ITPR3, PDIA3, PDCD6IP, CSNK2A1, RPLP2, ATP6V1B1, RPS4X, RPL5, C2, ICAM1, RELA, PSMC5, APOBEC3D, NRAS, ZNF669, ZNF577, WNT5A, ZNF765, APC2, ATP6V1D, ZNF44, TYK2, CD19, LIMK2, ITGA8, ATP6AP1, WEE2, ZNF736, ZNF311, AKT3, CD247, CCNB1, TNC, EIF2B3, PLCG2, RPS17, NFKB2, ATP6V1E2, PKM, CALM1, ZNF761, ZNF565, NUP98, MAP2K7, ZNF177, MAPK10, RPLP0, RPS20, IBSP, ZIM3
Column: ppat.1012555.s013.xlsx-Viral_infection-Total

Genes (100): CCR3, CCR2, CCR10, TNFRSF10A, TNFRSF1B, PPBP, IL18RAP, XCL1, CCL5, CCL15, TNFRSF10C, TNFRSF1A, XCL2, CXCR2, IL10RB, CCL24, IL19, ACKR3, CXCL12, CCL7, CX3CL1, CCL4L2, IL37, IL18, IL34, CCL4L1, CCR8, CCL18, CCL27, CCL2, CSF1R, CXCL14, IL2RA, CCL20, IL18R1, CCR9, IL20RB, IL6R, IL2, CXCL5, CCL4, CCR1, CXCL6, IL22RA1, LTBR, IL24, IL6ST, CCL22, CXCL8, CCL11, CCR7, IL2RG, CCL3, CXCR1, PF4, IL10RA, TNFRSF10D, CCL14, CXCL13, IL2RB, CCL25, CCR6, CCL3L3, CCL16, IL10, IL20RA, CCL17, CX3CR1, CXCR5, CCL3L1, CSF1, IL20, XCR1, CXCL3, CCR4, CCL26, CXCL9, CCL21, CCR5, ACKR4, CXCL2, TNF, CCL1, TNFRSF14, TNFRSF10B, TNFSF10, CCL23, CXCL11, CCL19, IL6, CCL28, CCL13, CXCR3, TNFSF14, CXCL1, CCL8, PF4V1, CXCR4, LTA, CXCL10
Column: ppat.1012555.s013.xlsx-Viral_regulation_of_cytokines_n-Viral_protein_interaction_with_cytokine_and_cytokine_receptor; ppat.1012555.s015.xlsx-Viral_regulation_of_cytokines_n-Viral_protein_interaction_with_cytokine_and_cytokine_receptor

Genes (295): IL22RA1, CCL1, IFNAR1, TGFB1, IL17RB, IL19, CCL25, CNTFR, IL3, IL36G, CXCL3, CXCL14, IL12RB2, RELT, CSF2RA, TNFRSF18, LTBR, IL38, AMH, CRLF2, CSF1, IL10RA, IL20RB, OSMR, CCL18, IFNA13, TNFRSF13B, TNFSF18, INHA, TNFRSF6B, IFNL3, CXCL13, CCR10, IL23R, CSF2RB, PRLR, IL2, NGFR, IL7, BMP3, BMP7, CX3CL1, IL27, PPBP, IL33R, BMPR1B, IFNA2, CXCL8, IL25, TNFSF10, LIFR, TNFRSF17, IL11, GDF2, CCR7, CSF3R, CCL15, GDF10, ACVRL1, IFNA21, IL9, TNFRSF1B, PF4, GH2, CCL8, INHBA, CXCR6, IFNW1, BMP6, CD40LG, CXCL16, IL10RB, CSH1, TNFRSF10A, IL21R, CSF3, IL10, CCR3, CCL11, IL21, TGFBR1, IL27RA, CCL7, TNFRSF10D, IL37, CXCL6, ACVR2B, IL6R, EPO, CNTF, GDF1, FAS, CCL2, CXCL17, BMP5, CCL20, TGFB3, TNFSF9, TNFRSF1A, IL36RN, CXCR2, TNFRSF10C, IL20, IFNA4, CCL4L2, TNFRSF19, CTF1, IL1RN, IL15, CCR4, IFNA8, CXCL11, IL13RA1, IL17RA, CCR9, EDA2R, IL5, TNF, IFNE, IL18RAP, EDA, CCL28, PRL, IL34, IL12B, IL22, IL17C, IFNL1, BMPR2, ACKR4, IFNA10, GHR, CXCL2, ACVR1C, IL6ST, IL13RA2, CCR6, CD27, IL1B, CXCR4, IFNL2, BMP8A, TNFSF13, CXCL1, LIF, INHBE, IL32, EDAR, BMP10, PF4V1, IL2RA, BMP8B, CCL4L1, IL36B, TNFRSF11B, THPO, TNFRSF25, GDF6, IL16, NODAL, IFNAR2, IL11RA, CCL14, INHBC, CCL3L3, IL6, CD40, GDF11, IFNLR1, CCR8, CXCR5, IFNA1, LEPR, FASLG, CSF2, AMHR2, CCL5, CD4, IL15RA, BMPR1A, CXCR1, CCL21, IL1R2, CCR2, IL1R1, IFNA7, TNFSF4, IL3RA, IL2RG, XCL1, TSLP, IFNA5, IL20RA, CLCF1, IL17D, TNFSF12, IL17F, XCR1, IFNB1, TNFRSF10B, CCL19, IL36A, CSH2, XCL2, TNFRSF9, IL26, MPL, GDF9, IL18, IL17RC, CCL4, GDF15, TNFRSF4, ACKR3, IL4R, IL36R, TNFRSF12A, EPOR, ACVR1B, CCR5, IL31RA, LTB, IL1RAP, TNFSF8, IFNGR1, CXCL10, IFNGR2, CD70, IL4, TNFRSF13C, OSM, CXCL9, IL23A, LTA, IL18R1, TNFRSF11A, CCL23, CCL26, IL17B, EBI3, CX3CR1, GDF5, NGF, ACVR2A, IL1A, TNFSF13B, TNFRSF14, IL17A, BMP4, IL5RA, LEP, CCL16, IL33, CCL13, MSTN, CXCL12, IL12RB1, TGFB2, GDF7, IL9R, CCL3L1, IFNK, IFNG, CSF1R, IFNA16, CXCR3, IL31, GH1, IL13, TNFRSF21, TNFSF11, INHBB, TGFBR2, CCL3, IFNA14, CCL24, GDF3, IL2RB, IFNA6, CCR1, IFNA17, CCL27, TNFRSF8, CXCL5, CCL17, IL7R, TNFSF14, IL24, BMP15, BMP2, TNFSF15, IL17RE, ACVR1, CCL22, IL12A
Column: ppat.1012555.s013.xlsx-Viral_regulation_of_cytokines_n-Cytokine-cytokine_receptor_interaction; ppat.1012555.s013.xlsx-Viral_regulation_of_cytokines_n-Total; ppat.1012555.s015.xlsx-Viral_regulation_of_cytokines_n-Cytokine-cytokine_receptor_interaction; ppat.1012555.s016.xlsx-Viral_regulation_of_cytokines_n-Cytokine-cytokine_receptor_interaction

Genes (104): IRAK1, LTB, BCL2, PLCG2, CCL4, RELA, PIAS4, CYLD, MAP3K14, CXCL2, CHUK, BCL2L1, GADD45B, IRAK4, CCL4L2, CCL13, RIGI, PIDD1, MYD88, RELB, NFKBIA, TICAM1, TAB1, TNF, ATM, CD14, TNFRSF11A, TIRAP, TNFRSF13C, TLR4, LTA, BLNK, CSNK2A2, CXCL3, BCL2A1, CSNK2B, TNFSF14, LAT, XIAP, GADD45G, IKBKB, TRADD, CD40, UBE2I, CD40LG, NFKB1, TNFSF11, CSNK2A1, CARD14, RIPK1, LYN, PLCG1, PRKCB, IL1R1, CARD11, CSNK2A3, TRAF3, CFLAR, TAB2, PTGS2, LBP, TRIM25, CCL4L1, EDA2R, ERC1, TNFSF13B, MAP3K7, EDA, CCL19, BIRC3, CXCL1, TICAM2, IL1B, CCL21, EDARADD, BCL10, CXCL8, TRAF1, MALT1, PARP1, VCAM1, SYK, BIRC2, NFKB2, IKBKG, PLAU, CXCL12, TAB3, TRAF2, LCK, CARD10, PRKCQ, LY96, TNFAIP3, EDAR, TRAF6, TRAF5, LTBR, ZAP70, ICAM1, BTK, GADD45A, LOC102723407, TNFRSF1A
Column: ppat.1012555.s013.xlsx-NF-kappa_B_signaling_pathway-NF-kappa_B_signaling_pathway; ppat.1012555.s015.xlsx-NF-kappa_B_signaling_pathway-NF-kappa_B_signaling_pathway

Genes (159): HSP90AB1, CHMP7, ALOX15, PYGL, TICAM1, JMJD7-PLA2G4B, SLC25A31, TRPM7, VDAC1, H2AX, TNFAIP3, IFNA8, NLRP3, PYGM, H2AC12, H2AJ, H2AC8, GLUL, CHMP4B, IL1B, VDAC3, IFNGR1, H2AC25, H2AC18, IFNA2, CHMP1B, PGAM5, STAT3, FASLG, CAMK2A, H2AC7, IFNA13, H2AC4, H2AC1, XIAP, IFNA7, GLUD2, IL33, IFNA17, H2AC17, TNFSF10, CHMP2A, CFLAR, IL1A, IFNB1, TICAM2, TNFRSF1A, VPS4B, FADD, BCL2, FAF1, TRAF2, H2AB1, SPATA2, STAT1, H2AC11, PLA2G4F, STAT6, MLKL, MACROH2A2, H2AC20, TLR3, IFNG, IFNA6, CHMP1A, IFNAR2, BAX, CAMK2B, IFNA21, PPID, CHMP5, EIF2AK2, PYGB, AIFM1, IFNA16, VPS4A, SQSTM1, RNF31, H2AC16, H2AB2, GLUD1, MAPK8, TRAF5, VDAC2, H2AC21, CHMP4C, PYCARD, SLC25A4, FTL, H2AZ1, RNF103-CHMP3, SLC25A5, IRF9, H2AC13, RIPK1, JAK2, STAT5B, TNFRSF10A, IFNGR2, USP21, CYLD, H2AZ2, IFNA10, RBCK1, BIRC2, CASP8, BIRC3, JAK1, CAPN2, TNFRSF10B, HSP90AA1, PPIA, TYK2, RIPK3, DNM1L, ZBP1, PLA2G4B, CHMP6, SPATA2L, JAK3, STAT2, CAMK2D, CHMP3, TRADD, IFNA14, H2AC6, IFNA1, PARP1, BID, IFNAR1, STAT5A, H2AB3, TNF, PLA2G4D, MAPK9, PLA2G4C, SLC25A6, CHMP2B, H2AC15, SMPD1, IFNA5, H2AC14, PLA2G4A, CASP1, H2AC19, PLA2G4E, CYBB, CHMP4A, MACROH2A1, TLR4, FAS, SHARPIN, CAMK2G, MAPK10, STAT4, IFNA4, CAPN1, HMGB1, FTH1
Column: ppat.1012555.s013.xlsx-Necroptosis-Necroptosis

Genes (166): EP300, CCND1, IL23R, SOS2, CTF1, IL12A, OSM, IL12RB2, MPL, SOS1, IFNG, IL10RB, GHR, IFNA4, CNTF, CNTFR, STAM, CRLF2, IL6, IFNL3, IL20, IFNA5, STAM2, GH2, IL23A, IL22RA1, AKT3, IFNA13, STAT5B, IL10, IL4, IL27RA, IL5RA, IL11RA, EGF, SOCS1, JAK2, IFNE, GFAP, STAT1, IFNLR1, IL7, IFNA21, IFNK, SOCS7, STAT5A, IL9, CSF3R, IL2RB, IL2RA, EPO, IL9R, MYC, IL20RB, PTPN11, BCL2, IL15, LIFR, IFNA10, CSF2RB, CSH1, CSF2RA, IL7R, IRF9, PDGFRB, PDGFRA, CDKN1A, CCND2, PIK3CB, PIAS2, IL27, SOCS2, CCND3, BCL2L1, SOCS5, PTPN6, EPOR, IL31, JAK1, IL2, IFNA14, IL22RA2, STAT4, TSLP, SOCS3, IFNA16, IL13, CLCF1, IFNGR2, IFNA6, PRLR, CSF3, IL12RB1, PRL, IL12B, IL31RA, IFNGR1, STAT2, IL20RA, IFNA7, PIK3R1, IFNA17, IFNA1, RAF1, IFNL2, PIAS3, STAT3, GRB2, TYK2, IFNB1, IL3, IFNW1, EGFR, HRAS, AKT1, LEP, IL13RA1, PIAS4, IL5, JAK3, IL15RA, IFNAR1, THPO, IFNL1, AKT2, IFNA2, IL24, IL21R, IL10RA, IL22, CISH, IL6R, PTPN2, CSF2, OSMR, IL11, IL13RA2, AOX1, IL2RG, STAT6, LEPR, FHL1, IFNA8, IL19, MCL1, IL26, LIF, PIK3CD, IL21, PIK3CA, CREBBP, CSH2, SOCS6, IL3RA, PDGFA, IFNAR2, IL6ST, GH1, MTOR, PIAS1, SOCS4, IL4R, PIK3R3, PDGFB, PIM1, PIK3R2
Column: ppat.1012555.s013.xlsx-JAK-STAT_signaling_pathway-JAK-STAT_signaling_pathway

Genes (248): MTIF2, SPTBN5, GDAP1, EPB41L5, ATL1, DPP3, IRF8, MYOF, CFAP70, FUT4, HGF, SERPINB1, SLC25A12, SEMA3E, DNAI3, ACAP2, STS, DCLK2, SRD5A3, KIF3C, ANXA1, DNAH12, ETV7, IL12B, SPN, SULT1B1, RASSF4, PRDM8, HSD3B7, CHI3L2, COPG2, AMER1, RFX3, TMEM217, MAN1A1, EFR3A, LAP3, AIM2, GRM7, SCIN, DHCR24, TNC, SEMA3C, INSIG1, VAMP8, GCLC, TTC27, GOLM1, PDE4DIP, PLSCR4, PLAAT2, PCDH17, NLGN4Y, CXCL11, IGF2R, TFRC, MYO5C, SP140L, PRKAR2B, CCDC200, PARD3B, KIF17, IDH1, SCFD2, IDO1, OMD, VXN, TUBB2A, RBM3, NDST3, ITGA6, TBX15, TICAM2, WARS1, LAD1, ADGRE1, NES, KCNS2, B3GNT2, RASL11B, ARMC6, CGNL1, DHCR7, PDGFRA, SECTM1, SPATS2L, INPP5J, SFRP4, FABP5, UBD, AUTS2, CAVIN1, DNAJC6, MT1M, TSPAN13, NIBAN1, L2HGDH, MT1G, RBM45, SCO2, RGS3, TOMM5, KCTD14, ANXA10, TBKBP1, LRRC3, SCG3, TMEM54, LDLRAD3, ELL3, SERPINB9, EHD4, EPHA7, EDN1, FGD2, FST, AK8, LTA, BCL2A1, CEP15, MAML2, ARHGEF6, CPA4, CCL20, GBP7, SPRY3, GNG11, BATF2, PIGW, PLCL1, FRMD3, TM7SF2, ACTRT3, MT1H, HRH1, NSDHL, ITGA1, FNBP1L, HERC6, STK31, GJA4, HMGCS1, TOM1L1, LMNB1, FKBP1B, ACTG1, RWDD3, GUCY1A1, ADCK1, TRANK1, SLC37A3, TIMP3, FCRL4, LYN, SLC26A5, CCL2, TMTC1, WASF3, CLC, POLN, HARS1, FDPS, NCDN, STOML1, ENDOD1, STAG3, MTSS2, TMEM176A, ACOD1, OR2I1, BAG1, IFFO2, DIO2, RIC3, ANOS1, RNF217, SERPINE3, SCX, B3GLCT, PLAAT4, LXN, VCAM1, CCL7, MBOAT1, EXT1, ACP3, HORMAD1, BOLL, SLFN12, LY75-CD302, MTTP, RMDN3, ADAP2, MMAB, MANEA, LRRN2, RSU1, SLC22A1, ZNF41, MVD, MX2, PXDC1, KITLG, ZDHHC2, HSPA8, ARHGEF3, MYD88, AMOTL2, TNF, LGALS9B, PRR5L, L3HYPDH, MOCOS, KARS1, FCGR1A, CPLANE1, CXCL10, RND3, ERMAP, POLR3H, VAMP5, CD302, PLA1A, MYO1A, AHCYL2, GRIN2B, RIPK3, FNDC10, ITGA10, CHRM5, TAF7L, NLE1, ABCD2, SVEP1, C1QTNF3, TMEM97, MUC1, FAM186B, NREP, CDC25B, WDR45, CASP7, LPIN1, PITPNA, TNFSF15, LGALS9, NEFH, PALMD
Column: ppat.1012555.s014.xlsx-DEG_DC_C91-PL_LPS_vs_DC_JK_LPS-DEG_MDDC_C91-PL_LPS_vs_MDDC_Jurkat_LPS

Genes (707): TMEM91, CXCR4, OPRL1, LRIG1, HBEGF, STRA6, ADRA2B, TSPAN4, CDKN2B, EGFL7, NRROS, TMPRSS6, RGS9, CLMN, ARL4C, NTHL1, ENOSF1, TBC1D9, CREM, BAMBI, H4C5, HS6ST1, CEP43, KL, PTPRT, SLC6A4, TBX20, PER1, HIP1, SNRPN, ARL4A, VEGFA, ARVCF, C7, C5AR1, CDC42EP5, SNAI1, CHL1, ELFN1, KISS1R, SPP1, MYRF, TBX18, H2AJ, LRRN1, ALOX15B, PIERCE1, FOXD4L6, BLM, STARD10, P3H3, RHO, CAMK2N1, ACSS3, PRSS51, GDF15, CD84, UBALD1, SLC2A4, METTL22, SYNM, HEY1, SH3RF3, CFAP57, FOXD4L3, ALOX15, PDLIM4, GPAT3, MICAL2, JARID2, UCN, RGS1, UPP1, STK32A, TNS1, PRRX1, CCDC106, SHB, DGKI, TXLNB, TK1, LRP3, ATP7B, TMEM88, CD300LB, PTGS2, SIX5, OLR1, MID1, GUCY2D, NALF2, TCFL5, COL27A1, FKBP14, NR4A1, DDIT4, NOL3, IRF2BPL, DEPTOR, NRARP, NBEAL1, RPS6KA6, ITGB2, TGFB2, SLC29A1, PLXND1, EREG, SYT12, ICAM4, CHRD, WWC3, PGM5, FAM131A, PDZD7, PANX2, ADGRB3, TOX3, PPP1R3G, OR51B5, DOK2, TMEM231, ATXN3L, ALS2CL, SHF, IER5L, HCST, ZGLP1, FAM13A, CERS4, HSF4, SUFU, APOBR, MID1IP1, REV3L, SFXN4, MAN2A2, TOB1, NPDC1, GNG2, RNASE4, NKX6-1, NSMF, QPCTL, OPLAH, FEZF2, CCDC62, SOBP, PAX2, MMEL1, METRNL, VMO1, FBN2, TAMALIN, ANKRD16, PHF1, TREM1, PLAUR, AGO2, PDZD8, ZNF555, RASAL1, WLS, CX3CL1, GLCE, SIK1, IL1A, NGFR, PDIA2, NBL1, CTSE, PLAT, SLC3A2, PLEKHA8, SLC20A1, BDKRB2, CIBAR2, B4GALNT1, PCK2, LRRC32, PPP1R3C, TNNT3, CTDSP1, PTPRK, TENM3, ADAMTSL2, HAS1, NOXA1, STPG3, SPATC1, HES4, TLCD3A, RIN3, SPIC, EIF1B, CHCHD10, FOXD4L4, MAP1B, SLC39A14, MFSD12, HMG20B, FDXR, PHF20L1, CRACD, SMIM35, OSBPL6, GRIN2A, CCDC85A, SGK1, TSPAN18, TMEM63C, ZNF541, SORCS1, SLAMF9, EXD3, PADI2, SLCO4A1, LGALSL, CBS, RNF208, ABHD8, GABARAPL1, C12orf75, RCN3, OXCT2, G0S2, CEBPA, GPR146, EIF4EBP1, KIF26A, TEKTIP1, BPIFB4, PDX1, KLHL24, KBTBD11, MAP3K21, TRIM9, AUNIP, PGF, CD300LG, ARL3, RASGRP4, IL13, MEX3B, TMEM238, HR, GNAQ, ADGRD1, THRA, MAFF, SERINC5, PAQR7, PLA2G2F, EEPD1, RMND5A, TSPAN2, MEIS2, TEAD1, RXRA, ADM, MYLIP, YPEL3, AURKA, SEPTIN3, ZNF385A, CCDC68, XYLT2, SCARB1, CLEC4G, DAB1, CDC42EP4, YPEL2, SERINC2, LAMA5, CHRNE, TNFRSF18, CXCL16, NSUN7, C17orf58, ST6GALNAC2, BEGAIN, RGL3, DEDD2, DUSP2, GATA6, RASSF9, ATP13A3, INPP5A, SORBS1, ZSCAN18, NUAK2, MBNL2, DBP, ARRDC3, SORCS2, DAB2IP, PHLDA3, DEPDC7, SEMA4C, SV2B, CELSR1, SESN2, ANKRD42, FYN, MUC5AC, CAV1, ICAM5, KDM6B, ZNF423, IL40, C10orf105, BTNL8, ZHX3, CAMSAP2, DUSP10, NKAIN4, CST7, ADSS1, PEG3, ZMYND15, FBXL16, RHOB, RNF39, CHLSN, CITED4, GPR176, SLC16A6, NLRP1, NBEAL2, ZHX2, HSPA4L, PDGFC, STEAP1B, RNASE6, PRDM1, LRRC26, FOSL2, FRMPD2, INSM1, AREG, PRR7, ATP1B1, TLE6, C6orf58, CD300E, EEF1A2, COL6A1, CPS1, ABCG2, SORD, ERVV-1, SLC6A15, SLC22A31, NR1D1, C17orf107, NCCRP1, GXYLT2, IFNGR1, ISL1, KRT17, BMP6, HAGHL, TBC1D15, ALK, ZNF221, DDIT3, MMP17, HSF2BP, COL23A1, ITGBL1, FOXQ1, ABL2, VSIR, PIWIL2, HMGN5, AKR1C1, H1-0, PTP4A3, ZNG1C, ZNG1B, ARRDC4, MUC13, RARA, CASTOR1, LRTM2, AFMID, DPYSL3, IL1R2, ESR1, RASSF10, PLD6, FOXF1, RAPGEF5, ZNF749, KCNE5, TNFRSF1B, MCAM, HSD17B14, CTH, JMY, CLDN18, FBP1, BMP1, NR4A2, PDE10A, C16orf86, SIX4, CCDC66, ZNF331, ZNG1E, MYBPC2, MAP1LC3A, CBARP, FTCD, TNFRSF8, CNMD, PIWIL1, SUSD4, FBLN1, DSG2, FRAT2, KREMEN2, SH3TC1, LOXL3, ANKRD9, DCPH1, GBA3, E2F7, GNG7, IFRD1, BCAT1, FCER2, ATP6V1B1, SRCIN1, MEF2D, SLC16A10, FOXO6, H2AC25, EGR2, TRAF4, HBE1, CERCAM, MTURN, BIRC7, TMEM71, SMPDL3A, PPP1R14C, PMP22, LYPD3, ZSWIM4, ABHD14A-ACY1, TFDP2, FGF14, SIGLEC7, MMP15, RHCG, TSPYL2, NLGN2, TYSND1, TPM2, RRM2B, CHST2, CLEC10A, EPB41L3, SNAP25, NECTIN4, LMTK1, ASIC1, NAV2, MRC2, TMEM35A, LARP6, ETV3L, THBD, COL7A1, CACNA1E, SLC12A8, AVPI1, RAB3A, CCDC33, NFIL3, ZNF563, MAGI1, BCL2L11, ZNG1F, TRMT2B, ENAH, TRIM6, ANG, ZFYVE16, KMT5C, CRISPLD2, CSF3, CLCN7, C14orf132, LRRC4B, NOXO1, ARHGEF17, SLC11A1, PTGER3, EXTL1, PI15, SMOX, PDE4A, KANK3, PIF1, NCS1, HOXB9, LHX2, TUSC3, TCF15, ENO2, AHI1, MARK1, COL22A1, ULK1, NRTN, MAB21L1, MALT1, LATS2, MSX2, BICC1, MUC4, FAM20C, MYCL, JPH4, KDM7A, PYCR1, SPINK5, CHD3, ARMCX2, HTRA2, RPL22L1, MAMLD1, ZNF467, THSD7B, TMEM191C, UBTD1, ZNF503, WBP1, JCAD, COL4A2, TOM1, PCBP4, ART4, PRXL2B, TNFRSF10C, PEG10, PDGFB, TNFSF9, CCL1, SALL4, IRS2, KCNQ1, NUDT8, DIRAS1, DENND3, HOMER3, RMND1, SYNGAP1, EEIG2, GPR183, SERPINF2, GNA13, GNG4, REM1, GPAM, DNAI2, MCIDAS, CEP170B, ITGA7, TCP11L2, REM2, C1orf115, LRRC75B, ACVR2A, VLDLR, NR2F2, FXYD2, GABRG3, OR52B6, FHAD1, PLEKHA5, XKR3, HNMT, EPHA2, KCNQ2, GPCPD1, SDC2, ANKRD65, PCOLCE, GATA4, CDA, SLCO1B3, PELI1, COL13A1, INHBE, THAP2, PLCH2, ZNF260, SCRT2, SLC25A29, FOXD4L1, ZP2, ZNF30, FBXL7, CLCF1, CHMP1B, BCKDHA, GPRC5B, MFAP5, COL4A6, SH3RF2, AMPD2, JAG2, C2CD4C, CAPN5, GRIN3B, BEST2, SFXN3, SNX8, EVA1A, POPDC3, CDK16, HABP4, BMP7, PPP2R2C, GNA12, SCART1, FHIT, C5orf34, CYP2S1, REPS2, ZFP69, GIPC3, ODAD3, CCR6, TMEM158, COL5A1, YPEL4, ZCCHC24, TRPC1, CLCN5, PKP2, CEP68, COL4A1, SLC27A6, ANKRD55, IL23A, RAB20, ABCA12, DHRS13, EPB41L4B, DUX4, GEM, HES6, RHOU, ANKRD37, RANBP3L, ARFGEF3, NT5DC4, AMZ1, ARHGAP39, ACY1, ADM2, PTPN13, AVPR2, UBAC2, ACADSB, OPN3, ABTB1, BCAR1, HSPA6, SERPINE1, IGSF9, RTN4RL2, SERTAD2, HOXB7, SUN1, FAHD2B, OGDHL, GPR158, PIGA, CLCN4, ASPNAT, MID2, GRAMD4, SLC19A2, INSR, ASTL, FAHD2A, MAP2K1, PRODH, AKR1C2, MEGF9, RGPD5, SACS, ARRDC2, MTHFD1L, ZNF222, BTBD3, TSPAN8, ZC3H6, PLEKHH3, SLC9A3, SPACA6, SLC2A3, ADCY1
Column: ppat.1012555.s014.xlsx-DEG_DC_C91-PL_LPS_vs_DC_JK_LPS-Unnamed_5

Paper: PMC11426526 (part 3 of 9)
